Paper: PMC6610463
Source: Rummagene, which extracts columns of genes from supplementary tables. Genes are given as human symbols even where the study used another organism, and not in the table's order.

Column: ERJ-00457-2019.nxml--Locus
Caption: significant average causal mediation on lung function for nine of these mediating CpGs (FEV1/FVC: **table 7**)  Mediation# analysis on the role of previously reported CpGs in the smoking association with forced expiratory volume in 1 s (FEV1)/forced vital capacity (FVC): the SAPALDIA cohortp-valueALPPL2F2RL3AHRRIER3GFI1PRKAR1B
Genes (6): AHRR, F2RL3, ALPG, PRKAR1B, GFI1, IER3

Column: ERJ-00457-2019.Additional_Tables.xlsx-Table_S3-Unnamed_3
Genes (18): FLOT1, LRP5, SEMA7A, SLC17A5, HTT, AHRR, KLF11, ITGAL, ALPG, CDKN2C, PPP1R15A, ZMIZ1, RARA, F2RL3, CNTNAP2, PRSS23, GFI1, GPR15

Column: ERJ-00457-2019.Additional_Tables.xlsx-Table_S4-Unnamed_3
Genes (35): RBMS1, ETV6, ZNRF2, SLC1A5, TPST1, PIP4K2A, ZMYND8, ARID5B, ETV7, F2RL3, TNIP2, WDR90, CREBBP, SHROOM3, POLK, ABCC4, SOCS3, ALPG, NOD2, MIDEAS, HNRNPA1, C1RL, BCL6, AHRR, ZC3H12D, GPR15, PRSS23, NOS1AP, LATS2, SEMA7A, FLOT1, RARG, ETS2, PTK2, RARA

Column: ERJ-00457-2019.Additional_Tables.xlsx-Table_S5-Unnamed_3
Genes (6): AHRR, ETV7, SHROOM3, ARID5B, F2RL3, ZNRF2

Column: ERJ-00457-2019.Additional_Tables.xlsx-Table_S9-Unnamed_3
Genes (12): NDRG4, LRRN2, TP73, DLGAP2, NECAP1, TTI2, NIPA1, ACTRT3, C1orf210, CCNE1, CTSZ, COL19A1

Column: ERJ-00457-2019.Additional_Tables.xlsx-Table_S19-Unnamed_3
Genes (325): TNFRSF9, TLCD1, SLC49A3, VSTM1, PCDH12, ADGRE3, EMCN, CD244, FCRL2, TTC38, FBXO2, GLYCTK, PRRT2, CKM, LGALSL, CX3CL1, AMPD3, FGD4, CRHBP, PTAFR, RXFP4, CAB39, LST1, ROBO4, LGALS4, ICAM2, LAMA4, RETN, CXCR6, AK5, MAP3K14, KLC4, IGLL1, TCN1, SLC6A12, IFNGR2, S100A8, ITK, GAPT, SLC67A1, APC, NAGA, CTSG, ABHD16B, SCNN1A, CD9, SH2B2, CD79A, CLIC1, TOM1L1, IRF7, UNC13D, CTSZ, GBGT1, CD72, CLCN6, SNX10, SMNDC1, NT5DC3, IER3, BPHL, P2RY2, KLC1, SULT1C4, PRKAR1A, GLRX2, RAD9B, PPT2, RAB4B, SOCS2, NCF2, ESPNL, FGD2, SH3BP5, TBX5, CBFA2T3, CDKN1C, LTA, CPNE5, MMS19, TAMALIN, CLEC5A, CSF3R, CD3G, TYROBP, STK24, KLRG1, CD82, TREM2, SERPINA12, SLPI, P2RX1, MFSD1, F2RL3, LDLRAD1, CORO7, CD300LF, FERMT3, RNASE3, TM4SF4, ZNF385A, CSTA, TRPM2, CBX2, GFRA3, LDAF1, CD3D, CSF3, ENTPD1, UBASH3A, CRYBB1, MARCO, AQP10, CD3E, IGFBP5, ERCC8, SH3TC1, SLC43A3, ERBB3, AVIL, NCF4, OR2B6, FYB1, LRP6, SPIB, HCAR1, CETP, BPIFA1, BRD4, PREX1, LCN2, GP1BA, CAPG, HCFC1R1, CASP10, TUBGCP4, CEACAM6, CYP27B1, RABGEF1, MYCT1, RAB32, CRAT, GPX2, KLLN, MRPS26, IL27, FCGR3B, POTEM, CEACAM3, PLEKHF1, HPGDS, CCIN, ALPG, SUN1, CD22, SLC25A15, SFTPD, UGDH, BRCA2, PARVG, CDK2, PTGDS, MICAL1, HIPK3, MIA2, NR1H3, FLT1, CLEC12A, CCT6A, MYCBPAP, STARD6, F12, AGXT, FAM216B, SSH3, ADCYAP1, DYRK4, C3orf18, CYP4F3, FAR1, KCNQ1, HSPB6, LPAR2, NFE2, HOXD10, POR, ACY1, WT1, KCNE1, SPI1, IL33R, MS4A3, ADPRH, ATP6V1E2, YTHDF1, HOXB2, CD1D, CAB39L, GAMT, TGIF2, TLR9, PICALM, ORC4, EEF1D, DIP2C, GFI1, DHODH, IL19, LRRFIP1, IL1R2, CRAMP1, TREM1, MS4A6A, SPATA12, SPAG4, LHFPL2, RBFOX2, RNASE12, ADGRG3, THOC7, PRKAR1B, OSCAR, ITGAM, EGLN2, MED12L, ARID3A, IL2RA, FXYD1, LCK, BSN, GAPDHS, NR1I2, SPOCK2, DRC7, RNF14, CPM, TTC24, GHDC, FAXDC2, FUT3, GABRR1, SPATC1, FCAR, IL21R, DNTT, S100A9, ACOT11, SLC19A1, VWF, CEP126, GALNT1, AZU1, SAA1, TRIOBP, UBA5, FOLR3, PGLYRP2, MYO1B, TNNI2, PPP1R26, EGFL7, AIF1, CSMD3, CLEC2D, TRIP6, FAR2, AHRR, SYDE1, CD59, CHRNA3, TXK, ELANE, GCSAML, PRTN3, C20orf141, NLRP3, MPZL2, TBC1D10A, ALDH3B1, CPD, CCDC13, ANLN, FAM186B, SERPINF1, GSG1, GSTP1, IL1B, RIPOR1, TMT1A, TEX101, PADI4, DOK3, SERPINA1, LMO2, FCGRT, EOGT, RALGDS, JAML, IRF5, ST6GALNAC4, IER2, AQP9, PSMB9, GPR4, LYZ, JPH4, NKG7, LPO, NOTCH4, CCDC106, CIMAP1C, C19orf18, CAVIN1, CSNK1E, ACP3, ANGPTL2, LTBR, MPO, LRP3, KCNE3, HP, LTC4S, ZG16B, PLCB2, ADTRP
